Gene lists read by software from the paper's tables and supplementary files (Rummagene). Names were converted to human gene symbols, whatever the organism studied; row order is not kept.

Genes (109): DYRK1A, KRTAP12-1, SIM2, TMPRSS3, IGSF5, KRTAP10-1, KRTAP10-2, NDUFV3, ADARB1, ZBTB21, RSPH1, LSS, MORC3, KRTAP10-3, KCNE2, KRTAP10-11, VPS26C, UBE2G2, SIK1, SLC37A1, PIGP, KRTAP12-4, TFF3, ETS2, UBASH3A, ICOSLG, POFUT2, PFKL, CRYAA, SLX9, SPATC1L, TFF2, PCBP3, CLIC6, KRTAP10-4, COL6A1, RRP1B, TTC3, HSF2BP, KRTAP12-2, PCP4, PWP2, MRPS6, PDE9A, GATD3, ITGB2, KRTAP12-3, LCA5L, ERG, CBR1, DNMT3L, ABCG1, DOP1B, KCNE1, DIP2A, SMIM11, COL18A1, PDXK, MX2, HMGN1, TRPM2, SH3BGR, C2CD2, TRAPPC10, BACE2, COL6A2, PKNOX1, PCNT, KRTAP10-12, PSMG1, UMODL1, FAM3B, TSPEAR, B3GALT5, S100B, RRP1, SLC19A1, C21orf58, KRTAP10-10, SUMO3, CFAP410, RCAN1, CBR3, HLCS, KRTAP10-5, FTCD, MCM3AP, TMPRSS2, RIPK4, KRTAP10-9, WDR4, KRTAP10-7, PTTG1IP, CSTB, KRTAP10-8, YBEY, AGPAT3, KCNJ6, CBS, TFF1, KCNJ15, CHAF1B, LRRC3, KRTAP10-6, CLDN14, MX1, GET1, RIPPLY3, SLC5A3
Column: NIHMS517488-supplement-5.xlsx-del_genes_annotated_BLCA_txt-21q22_2
Caption: to 95 in endometrial cancer; 42% were amplification peaks and 58% were deletion peaks; **Supplementary Table 3**

Genes (88): MICOS10, DDI2, MRTO4, SLC66A1, CLCNKA, CAPZB, FAM43B, UBXN10, PAX7, PINK1, RAP1GAP, CROCC, UQCRHL, ACTL8, RCC2, DDOST, AGMAT, ECE1, VWA5B1, KAZN, EIF4G3, LDLRAD2, HTR6, ARHGEF10L, KLHDC7A, CASP9, UBR4, TMCO4, OTUD3, CLCNKB, DNAJC16, IFFO2, SRARP, PLA2G2F, HP1BP3, FHAD1, SDHB, MICOS10-NBL1, PADI3, CAMK2N1, PLA2G2A, EPHA2, PLA2G2C, IGSF21, ALDH4A1, NBPF3, FBXO42, PADI4, PLA2G2E, CTRC, SH2D5, PADI1, TMEM82, SPEN, ARHGEF19, AKR7A3, RNF186, TMEM51, NECAP2, PLA2G5, FAM131C, SLC25A34, AKR7A2, KIF17, MFAP2, FBLIM1, PADI2, EFHD2, MUL1, USP48, CELA2A, EMC1, CDA, CPLANE2, TAS1R2, HSPB7, PLEKHM2, PADI6, AKR7L, PLA2G2D, NBL1, NBPF1, ALPL, ZBTB17, ATP13A2, SZRD1, SPATA21, CELA2B
Column: NIHMS517488-supplement-5.xlsx-del_genes_annotated_BRCA_txt-1p36_13
Caption: to 95 in endometrial cancer; 42% were amplification peaks and 58% were deletion peaks; **Supplementary Table 3**

Genes (17): ADAT3, MEX3D, PLK5, C19orf25, ONECUT3, ATP8B3, SCAMP4, UQCR11, APC2, ABHD17A, MBD3, TCF3, PCSK4, REEP6, KLF16, ADAMTSL5, REXO1
Column: NIHMS517488-supplement-5.xlsx-del_genes_annotated_BRCA_txt-19p13_3
Caption: to 95 in endometrial cancer; 42% were amplification peaks and 58% were deletion peaks; **Supplementary Table 3**

Genes (35): OTOS, STK25, HDLBP, D2HGDH, ANO7, ATG4B, MTERF4, NDUFA10, FARP2, SNED1, DTYMK, PPP1R7, PDCD1, OR6B3, DUSP28, NEU4, KIF1A, ANKMY1, AGXT, AQP12A, THAP4, MAB21L4, COPS9, OR6B2, GPC1, CAPN10, GPR35, ASB1, RNPEPL1, BOK, PASK, TWIST2, PRR21, GAL3ST2, AQP12B
Column: NIHMS517488-supplement-5.xlsx-del_genes_annotated_BRCA_txt-2q37_3
Caption: to 95 in endometrial cancer; 42% were amplification peaks and 58% were deletion peaks; **Supplementary Table 3**

Genes (15): EFTUD2, DNAAF19, KIF18B, HEXIM1, FMNL1, ACBD4, MAP3K14, ARHGAP27, C1QL1, NMT1, DCAKD, SPATA32, GFAP, PLCD3, HEXIM2
Column: NIHMS517488-supplement-5.xlsx-del_genes_annotated_BRCA_txt-17q21_31
Caption: to 95 in endometrial cancer; 42% were amplification peaks and 58% were deletion peaks; **Supplementary Table 3**

Genes (163): GLT8D1, ASB14, MST1, POC1A, IQCF2, GPX1, GMPPB, RNF123, PRKCD, SPCS1, RHOA, IQCF3, INKA1, ABHD6, NT5DC2, GPR62, IP6K2, ARIH2, TRAIP, TLR9, ITIH4, KLHDC8B, IQCF6, FLNB, PPM1M, IHO1, IP6K1, NME6, LRTM1, HYAL2, PCBP4, RBM5, GRM2, TKT, UQCRC1, DNAH1, NPRL2, STAB1, CADPS, ACY1, DCP1A, IFRD2, NISCH, TEX264, FAM3D, UCN2, AMT, SPINK8, DUSP7, MON1A, GLYCTK, CACNA1D, USP19, IMPDH2, SELENOK, CISH, WDR6, PARP3, SLC26A6, STIMATE-MUSTN1, DCAF1, APPL1, C3orf62, DAG1, SLMAP, FBXW12, CHDH, ABHD14B, RPL29, C3orf18, CEP15, GNAT1, RBM15B, QRICH1, SEMA3F, IQCF5, ATRIP, NEK4, CCDC71, PTPRG, TWF2, TUSC2, DOCK3, CAMKV, MUSTN1, COL7A1, SEMA3B, ARHGEF3, APEH, ACTR8, SEMA3G, IQCF1, RBM6, MAPKAPK3, CAMP, PFKFB4, RASSF1, TMA7, SLC38A3, AMIGO3, CDHR4, SLC25A20, KCTD6, UQCC5, TASOR, ITIH1, IL17RD, CFAP20DC, HEMK1, CELSR3, STIMATE, RRP9, SPATA12, GNL3, TMEM89, CYB561D2, TREX1, PDHB, PDE12, PXK, TNNC1, USP4, WNT5A, GNAI2, FEZF2, MST1R, NDUFAF3, PRKAR2A, ZMYND10, FAM107A, ABHD14A-ACY1, UBA7, ARF4, HESX1, DENND6A, CCDC51, ABHD14A, CCDC66, DNASE1L3, ACOX2, ALAS1, P4HTM, TMEM115, MANF, IL17RB, PLXNB1, ZNF589, RPP14, SHISA5, TCTA, LAMB2, BSN, DALRD3, ITIH3, NCKIPSD, LSMEM2, WDR82, NICN1, RFT1, RAD54L2, CACNA2D2, HYAL3, HYAL1
Column: NIHMS517488-supplement-5.xlsx-del_genes_annotated_BRCA_txt-3p14_3
Caption: to 95 in endometrial cancer; 42% were amplification peaks and 58% were deletion peaks; **Supplementary Table 3**

Genes (74): IFITM2, PIDD1, PSMD13, CHID1, RNH1, PNPLA2, SIGIRR, IFITM3, MRPL23, NAP1L4, MOB2, CDHR5, GATD1, CD81, PHLDA2, TSSC4, LMNTD2, IRF7, SCT, IFITM1, TOLLIP, TMEM80, SYT8, KCNQ1, CD151, TRPM5, DRD4, KRTAP5-6, SLC25A22, AP2A2, DEAF1, SLC67A1, IFITM5, TH, CEND1, DUSP8, POLR2L, ANO9, INS-IGF2, PTDSS2, CIMAP1A, ASCL2, LRRC56, RASSF7, B4GALNT4, PKP3, CRACR2B, CDKN1C, EPS8L2, TSPAN4, NLRP6, MUC5B, CTSD, TNNI2, RIC8A, TSPAN32, PGGHG, KRTAP5-4, BET1L, KRTAP5-5, BRSK2, KRTAP5-3, C11orf21, IFITM10, KRTAP5-2, LSP1, INS, MUC2, KRTAP5-1, SCGB1C1, TNNT3, TALDO1, MUC6, RPLP2
Column: NIHMS517488-supplement-5.xlsx-del_genes_annotated_BRCA_txt-11p15_5
Caption: to 95 in endometrial cancer; 42% were amplification peaks and 58% were deletion peaks; **Supplementary Table 3**

Genes (40): FUT9, BACH2, RNGTT, NT5E, CASP8AP2, EPHA7, CNR1, MDN1, UBE2J1, HTR1E, CFAP206, AKIRIN2, GABRR2, RARS2, CGA, UFL1, SRSF12, ZNF292, MAP3K7, GJA10, MANEA, ANKRD6, FHL5, SLC35A1, C6orf163, NDUFAF4, SYNCRIP, ORC3, SMIM8, SPACA1, KLHL32, PNRC1, GABRR1, GJB7, PM20D2, RRAGD, SNX14, LYRM2, GPR63, MMS22L
Column: NIHMS517488-supplement-5.xlsx-del_genes_annotated_BRCA_txt-6q15
Caption: to 95 in endometrial cancer; 42% were amplification peaks and 58% were deletion peaks; **Supplementary Table 3**

Genes (24): PXDC1, EXOC2, SERPINB9, RIPK1, FAM217A, HUS1B, WRNIP1, IRF4, MYLK4, PRP4K, SLC22A23, ECI2, GMDS, TUBB2B, PSMG4, FAM50B, SERPINB1, DUSP22, FOXC1, NQO2, BPHL, SERPINB6, TUBB2A, FOXF2
Column: NIHMS517488-supplement-5.xlsx-del_genes_annotated_BRCA_txt-6p25_3
Caption: to 95 in endometrial cancer; 42% were amplification peaks and 58% were deletion peaks; **Supplementary Table 3**

Genes (162): DIPK1A, KYAT3, INKA2, AMY1B, GPR61, GBP7, GNAT2, DRAM2, KCNA3, HENMT1, BCAR3, GSTM4, TLCD4-RWDD3, SLC35A3, FNDC7, PSMA5, GPSM2, NBPF4, GBP5, ELAPOR1, ATXN7L2, GCLM, CIMAP3, PKN2, PROK1, VCAM1, DR1, DENND2D, FRRS1, WDR47, PTBP2, CYB561D1, AMY1C, RAP1A, AMPD2, CNN3, CELSR2, BTBD8, PTPN22, ADORA3, F3, RSBN1, BARHL2, CDC7, WDR77, GSTM3, VAV3, AKNAD1, EPHX4, FNBP1L, CAPZA1, PLPPR5, RTCA, HIPK1, AMY2A, DDX20, GTF2B, KCND3, HFM1, ZNF326, MAGI3, PHTF1, LAMTOR5, ATP5PB, CSF1, GSTM1, GBP1, DCLRE1B, CLCC1, PPM1J, ABCA4, LRIG2, SLC16A1, GBP6, LRRC39, OVGP1, SLC16A4, SLC25A24, TAF13, GBP4, LRRC8B, SORT1, TRMT13, RHOC, PRPF38B, SLC6A17, DNTTIP2, CDC14A, AMY2B, PSRC1, SLC30A7, TMED5, GPR88, CFAP276, KCNA2, TLCD4, DBT, NTNG1, EEIG2, CEPT1, ALG14, NBPF6, RBMXL1, DPH5, SYT6, MYBPHL, PALMD, STRIP1, OLFM3, AMY1A, GLMN, GBP2, TAFA3, S1PR1, GSTM5, EXTL2, GNAI3, CHIA, TGFBR3, GFI1, SLC71A1, AGL, EVI5, ST7L, KCNC4, WNT2B, PLPPR4, AP4B1, EPS8L3, CCDC18, SASS6, C1orf162, LRRC8D, ABCD3, TMEM167B, LRRC8C, ALX3, LMO4, MOV10, CHI3L2, RNPC3, SYPL2, BCL2L15, RBM15, GSTM2, SLC44A3, STXBP3, SNX7, LRIF1, KCNA10, AMIGO1, ZNF644, OLFML3, RWDD3, CD53, RPAP2, UBL4B, AHCYL1, C1orf146, GBP3, ARHGAP29, CTTNBP2NL
Column: NIHMS517488-supplement-5.xlsx-del_genes_annotated_BRCA_txt-1p21_2
Caption: to 95 in endometrial cancer; 42% were amplification peaks and 58% were deletion peaks; **Supplementary Table 3**

Genes (10): IL31RA, SLC38A9, DDX4, ANKRD55, ACTBL2, PLK2, IL6ST, GPBP1, MIER3, SETD9
Column: NIHMS517488-supplement-5.xlsx-del_genes_annotated_BRCA_txt-5q11_2
Caption: to 95 in endometrial cancer; 42% were amplification peaks and 58% were deletion peaks; **Supplementary Table 3**

Genes (28): MTG1, JAKMIP3, SPRN, NKX6-2, PAOX, ECHS1, CFAP46, BNIP3, TCERG1L, STK32C, LRRC27, FRG2B, DUX4, SYCE1, ADAM8, VENTX, UTF1, ADGRA1, DPYSL4, CYP2E1, TUBGCP2, PRAP1, FUOM, PPP2R2D, ZNF511, CALY, INPP5A, KNDC1
Column: NIHMS517488-supplement-5.xlsx-del_genes_annotated_BRCA_txt-10q26_3
Caption: to 95 in endometrial cancer; 42% were amplification peaks and 58% were deletion peaks; **Supplementary Table 3**

Genes (45): LTBP3, PPP2R5B, SCYL1, FIBP, BATF2, PCNX3, FOSL1, ARL2, TIGD3, SAC3D1, SYVN1, SIPA1, ZFPL1, ATG2A, CCDC85B, POLA2, SNX15, FRMD8, CFL1, SPDYC, CAPN1, OVOL1, CDCA5, GPHA2, MAP3K11, TM7SF2, MAJIN, CDC42EP2, CDC42BPG, RELA, FAU, EHBP1L1, KCNK7, RNASEH2C, EFEMP2, ZNRD2, EHD1, MRPL49, CTSW, FAM89B, NAALADL1, SLC25A45, MUS81, SNX32, ZNHIT2
Column: NIHMS517488-supplement-5.xlsx-del_genes_annotated_BRCA_txt-11q13_1
Caption: to 95 in endometrial cancer; 42% were amplification peaks and 58% were deletion peaks; **Supplementary Table 3**

Genes (17): ZC3H4, PTGIR, ARHGAP35, GNG8, PNMA8A, SLC1A5, NPAS1, PNMA8B, DACT3, PRKD2, BBC3, STRN4, TMEM160, AP2S1, FKRP, SAE1, CALM3
Column: NIHMS517488-supplement-5.xlsx-del_genes_annotated_BRCA_txt-19q13_32
Caption: to 95 in endometrial cancer; 42% were amplification peaks and 58% were deletion peaks; **Supplementary Table 3**

Genes (96): RAN, TMED2, ATP6V0A2, CFAP251, COQ5, RILPL2, RHOF, TMEM132C, PLA2G1B, AACS, SRSF9, RSRC2, SNRNP35, POP5, DIABLO, BCL7A, UBC, RNF10, GLT1D1, SCARB1, C12orf43, SUDS3, PRKAB1, TMEM120B, UNC119B, ABCB9, RNF34, ORAI1, OASL, TMEM132B, SPPL3, SBNO1, PIWIL1, CDK2AP1, CCDC92, RPLP0, TRIAP1, PITPNM2, CABP1, SLC15A4, MTRFR, HCAR1, GTF2H3, HCAR2, CLIP1, PXN, NCOR2, DDX55, RAB35, SRRM4, STX2, ZCCHC8, MPHOSPH9, EIF2B1, MSI1, TCTN2, IL31, BICDL1, PSMD9, HIP1R, HSPB8, COX6A1, P2RX7, VPS37B, OGFOD2, RIMBP2, TMEM233, HNF1A, GCN1, GATC, HPD, KNTC1, B3GNT4, ACADS, MLXIP, MLEC, ANAPC5, DNAH10, CCDC62, MORN3, HCAR3, DYNLL1, DHX37, RFLNA, RILPL1, P2RX4, VPS33A, ARL6IP4, LRRC43, ZNF664, CIT, BRI3BP, DENR, FZD10, CAMKK2, CCDC60
Column: NIHMS517488-supplement-5.xlsx-del_genes_annotated_BRCA_txt-12q24_31
Caption: to 95 in endometrial cancer; 42% were amplification peaks and 58% were deletion peaks; **Supplementary Table 3**

Genes (12): DUSP16, CREBL2, GPRC5A, DDX47, APOLD1, EMP1, GPR19, BORCS5, FAM234B, GSG1, GPRC5D, HEBP1
Column: NIHMS517488-supplement-5.xlsx-del_genes_annotated_BRCA_txt-12p13_1
Caption: to 95 in endometrial cancer; 42% were amplification peaks and 58% were deletion peaks; **Supplementary Table 3**

Genes (18): SRXN1, TBC1D20, SOX12, DEFB127, SLC52A3, CSNK2A1, ZCCHC3, DEFB132, DEFB126, TRIB3, SCRT2, RBCK1, TCF15, DEFB125, NRSN2, DEFB128, C20orf96, DEFB129
Column: NIHMS517488-supplement-5.xlsx-del_genes_annotated_BRCA_txt-20p13
Caption: to 95 in endometrial cancer; 42% were amplification peaks and 58% were deletion peaks; **Supplementary Table 3**

Genes (124): BBOF1, SAMD15, COQ6, SPTLC2, SUSD6, ARG2, NOXRED1, ACYP1, TMED8, SIPA1L1, PAPLN, YLPM1, ACOT2, VSX2, BATF, VTI1B, SLC10A1, SNW1, LTBP2, SLC8A3, AHSA1, DCAF4, PTGR2, POMT2, PLEKHD1, TGFB3, VRTN, ALDH6A1, SRSF5, GPATCH2L, CCDC196, ESRRB, GTF2A1, GSTZ1, SLC39A9, RAB15, JDP2, ZNF410, RDH11, AREL1, ALKBH1, SMOC1, ATP6V1D, SLIRP, RPS6KL1, FNTB, CCDC177, FAM161B, PLEKHH1, NGB, TMED10, LRRC74A, ISCA2, ACOT6, FUT8, IFT43, PGF, COX16, RGS6, EXD2, MLH3, TSHR, PSEN1, FLVCR2, PALS1, PCNX1, VASH1, FCF1, ISM2, SEL1L, ABCD4, DNAL1, GPX2, ACOT1, NUMB, DIO2, TTC9, TMEM229B, CIPC, MAX, GALNT16, DCAF5, CHURC1, STON2, ADAM20, MED6, SYNJ2BP-COX16, LIN52, ACTN1, TTLL5, PLEK2, ANGEL1, ERH, EIF2B2, ZFYVE26, ERG28, MIDEAS, NPC2, ADCK1, PIGH, ZDHHC22, ZC2HC1C, FOS, PROX2, NEK9, CHURC1-FNTB, CEP128, SYNJ2BP, MAP3K9, GARIN2, RDH12, ACOT4, PNMA1, SYNDIG1L, HEATR4, RBM25, ZFYVE1, EIF2S1, ADAM21, VIPAS39, ENTPD5, TMEM63C, IRF2BPL, DLST
Column: NIHMS517488-supplement-5.xlsx-del_genes_annotated_BRCA_txt-14q24_1
Caption: to 95 in endometrial cancer; 42% were amplification peaks and 58% were deletion peaks; **Supplementary Table 3**

Genes (82): NEB, STAM2, RAB3GAP1, NMI, RAB6C, RPRM, CFC1B, CCDC74B, KYNU, MGAT5, PLEKHB2, TUBA3D, RBM43, FAM168B, MCM6, RND3, GPR39, HNMT, EPC2, TNFAIP6, CYP27C1, ACVR2A, R3HDM1, SFT2D3, MZT2A, MMADHC, ARL5A, LYPD1, ANKRD30BL, PTPN18, VMA22, TUBA3E, ARL6IP6, NXPH2, CCDC74A, IMP4, FMNL2, MZT2B, PRPF40A, IWS1, UGGT1, POTEE, KIF5C, ZEB2, PROC, CCNT2, DARS1, LIMS2, LYPD6B, MYO7B, ZRANB3, LCT, TMEM163, RAB6D, GPR17, ERCC3, SPOPL, POTEF, POLR2D, LYPD6, SMPD4, ACMSD, GPR148, ARHGAP15, AMMECR1L, ORC4, THSD7B, RIF1, BIN1, CFC1, HS6ST1, AMER3, CACNB4, CXCR4, MAP3K2, MAP3K19, WDR33, SAP130, ARHGEF4, UBXN4, QTMAN, GYPC
Column: NIHMS517488-supplement-5.xlsx-del_genes_annotated_BRCA_txt-2q22_3
Caption: to 95 in endometrial cancer; 42% were amplification peaks and 58% were deletion peaks; **Supplementary Table 3**

Genes (90): RSAD2, MBOAT2, RPS7, TP53I3, PUM2, E2F6, LDAH, RNF144A, TRIB2, OSR1, KIDINS220, MSGN1, SF3B6, CPSF3, KCNF1, MATN3, DDX1, EIPR1, SOX11, DNAJC27, ITGB1BP1, CYS1, SDC1, SMC6, ADCY3, ALLC, SNTG2, MYT1L, CYRIA, EFR3B, CMPK2, LRATD1, ID2, HS1BP3, ACP1, LAPTM4A, UBXN2A, GRHL1, PFN4, FAM110C, KCNS3, TAF1B, LPIN1, ATP6V1C2, MFSD2B, RRM2, DTNB, ALKAL2, PDIA6, TMEM18, TPO, PTRHD1, NTSR2, PXDN, NT5C1B, POMC, NOL10, ADI1, SLC66A3, SH3YL1, WDCP, VSNL1, FKBP1B, GDF7, KLF11, TRAPPC12, RHOB, ADAM17, KIF3C, CIMIP5, TTC32, NT5C1B-RDH14, WDR35, KLHL29, FAM228A, APOB, IAH1, RDH14, RAD51AP2, HPCAL1, GREB1, ROCK2, ITSN2, GEN1, NBAS, ASAP2, ODC1, RNASEH1, CENPO, COLEC11
Column: NIHMS517488-supplement-5.xlsx-del_genes_annotated_BRCA_txt-2p25_1
Caption: to 95 in endometrial cancer; 42% were amplification peaks and 58% were deletion peaks; **Supplementary Table 3**

Genes (142): NDUFB1, SYNE3, EML5, SERPINA4, ATG2B, CLBA1, JAG2, CDC42BPB, SLC25A29, IFI27L2, FAM181A, GPR132, FOXN3, GLRX5, ITPK1, YY1, CEP170B, FLRT2, GSC, EVL, BCL11B, CCDC197, SERPINA12, TRMT61A, ASPG, RCOR1, GPR65, RPS6KA5, CATSPERB, CINP, TRIP11, SERPINA5, GON7, TMEM121, CCDC88C, ADSS1, CRIP2, KCNK13, ATXN3, CKB, AK7, CALM1, BRF1, ZNF839, DYNC1H1, WDR25, C14orf132, TEDC1, CCNK, AMN, KCNK10, MOAP1, SPATA7, TMEM179, AHNAK2, BDKRB2, LYSET, EXOC3L4, EFCAB11, KIF26A, DDX24, SLC24A4, SERPINA10, HHIPL1, CPSF2, INF2, NUDT14, VRK1, MARK3, PPP2R5C, TNFAIP2, DEGS2, DLK1, PPP4R4, PLD4, COA8, PTPN21, CCDC85C, TTC8, ANKRD9, NRDE2, TCL1B, PSMC1, PPP4R3A, CRIP1, GPR68, WDR20, DGLUCY, CYP46A1, PRIMA1, ZFYVE21, BTBD7, EIF5, BDKRB1, RIN3, MTA1, SIVA1, SERPINA3, ZC3H14, PAPOLA, SERPINA6, COX8C, TCL1A, TC2N, ATP5MJ, TEX22, EML1, MOK, TTC7B, DIO3, ASB2, TECPR2, TDP1, C14orf180, UNC79, XRCC3, SERPINA11, CLMN, OTUB2, IFI27, HSP90AA1, BEGAIN, SERPINA9, PACS2, CHGA, ZBTB42, GALC, GSKIP, WARS1, BTBD6, BAG5, IFI27L1, SLC25A47, PPP1R13B, SERPINA1, FBLN5, KLC1, CDCA4, RTL1, LGMN, TRAF3, DICER1
Column: NIHMS517488-supplement-5.xlsx-del_genes_annotated_BRCA_txt-14q32_12; NIHMS517488-supplement-5.xlsx-del_genes_annotated_HNSC_txt-14q32_32
Caption: to 95 in endometrial cancer; 42% were amplification peaks and 58% were deletion peaks; **Supplementary Table 3**

Genes (12): TMEM121B, OR11H1, SLC25A18, CCT8L2, IL17RA, ATP6V1E1, HDHD5, ADA2, GAB4, BCL2L13, POTEH, XKR3
Column: NIHMS517488-supplement-5.xlsx-del_genes_annotated_BRCA_txt-22q11_1
Caption: to 95 in endometrial cancer; 42% were amplification peaks and 58% were deletion peaks; **Supplementary Table 3**

Genes (19): INPP5K, MYO1C, CRK, VPS53, LIAT1, RPH3AL, TRARG1, MRM3, YWHAE, PITPNA, NXN, TLCD3A, GLOD4, BHLHA9, GEMIN4, DOC2B, ABR, TIMM22, RFLNB
Column: NIHMS517488-supplement-5.xlsx-del_genes_annotated_BRCA_txt-17p13_3
Caption: to 95 in endometrial cancer; 42% were amplification peaks and 58% were deletion peaks; **Supplementary Table 3**

Genes (248): WNT10B, HSD17B6, CERS5, HOXC9, RDH5, DGKA, HIGD1C, HOXC12, CD63, GPR84, PRKAG1, OR6C70, MYL6B, SP1, DRC2, NCKAP5L, RARG, ANKRD33, OR6C68, COX14, COL2A1, LETMD1, ERBB3, GALNT6, ZC3H10, AQP2, ACVRL1, DIP2B, ATF1, ATP5MC2, HNRNPA1, SMARCD1, EIF4B, KRT3, IKZF4, KRT77, DCD, FMNL3, PRIM1, OR6C74, HOXC8, ANKRD52, LALBA, DDN, OR9K2, GTSF1, ACVR1B, SLC38A1, TUBA1C, KRT8, CELA1, DAZAP2, TNS2, RACGAP1, NAB2, NELL2, ASB8, GDF11, ANP32D, FAIM2, BLOC1S1, RPAP3, KRT71, FIGNL2, ZNF740, RAB5B, BCDIN3D, RNF41, CS, VDR, BIN2, NABP2, R3HDM2, PDE1B, TUBA1A, CDK2, SOAT2, TUBA1B, ESPL1, OR6C75, KRT5, SLC38A2, PRPF40B, KRT4, PMEL, LARP4, KRT78, SCAF11, SLC4A8, ATP5F1B, SLC39A5, AAAS, SCN8A, COXFA4L2, OR8S1, CSRNP2, FKBP11, MMP19, CNPY2, ESYT1, SPRYD3, KRT83, STAC3, COQ10A, SLC48A1, ITGA5, OR6C65, SPATS2, APOF, KRT6B, ATF7, PFKM, OR6C76, HOXC10, STAT2, PRPH, IL23A, MUCL1, AMIGO2, KRT73, OR6C2, ASIC1, NEUROD4, PCBP2, MYO1A, KRT6A, ORMDL2, SUOX, CACNB3, TAMALIN, TMT1B, HOXC11, FAM186B, OR10P1, RHEBL1, ACKR5, MIP, GLS2, LYLDT1, SMAGP, NR4A1, KRT81, KRT7, TESPA1, TFCP2, AQP6, RPS26, TMEM106C, LMBR1L, NEMP1, STAT6, CALCOCO1, ADCY6, OR10AD1, MCRS1, KRT80, ENDOU, KRT82, NFE2, MYL6, KRT76, LIMA1, ZNF641, DNAJC22, C1QL4, PYM1, OR6C1, SP7, ZBTB39, COPZ1, HOXC5, RDH16, TMPRSS12, PA2G4, TROAP, DDX23, OR10A7, TMT1A, HOXC6, LRP1, PAN2, RBMS2, IGFBP6, ARF3, PFDN5, CCNT1, SLC61A1, KRT84, FAM186A, TIMELESS, MYG1, SPRYD4, DHH, KRT6C, AQP5, PTGES3, RND1, SLC11A2, AMHR2, ITGA7, SENP1, NCKAP1L, NACA, WNT1, ZNF385A, LACRT, NPFF, RPL41, PCED1B, KANSL2, OR6C6, DBX2, SARNP, KRT79, KCNH3, HOXC4, SLC38A4, KRT75, GPD1, ATG101, CSAD, H1-7, PPP1R1A, CCDC184, DNAJC14, KRT1, KRT18, KRT85, TAC3, TMEM117, SDR9C7, POU6F1, KRT2, PRR13, KRT74, ITGB7, OR6C3, KRT86, TMBIM6, KRT72, TARBP2, ANO6, OR6C4, RAPGEF3, SHMT2, NXPH4, SMUG1, MAP3K12
Column: NIHMS517488-supplement-5.xlsx-del_genes_annotated_BRCA_txt-12q13_13
Caption: to 95 in endometrial cancer; 42% were amplification peaks and 58% were deletion peaks; **Supplementary Table 3**

Genes (75): DNLZ, MRPS2, KCNT1, OLFM1, GPSM1, RPL7A, ADAMTSL2, PMPCA, SURF6, OBP2B, OBP2A, C8G, UBAC1, SNAPC4, LCN9, TMEM141, DIPK1B, SURF4, SURF1, EDF1, LCN12, SOHLH1, RABL6, SARDH, BRD3OS, PPP1R26, ABO, LCN8, MYMK, GLT6D1, DBH, FCN1, LCN15, PHPT1, SURF2, PAEP, RXRA, CEL, GBGT1, CCDC183, NACC2, CARD9, PIERCE1, SEC16A, TRAF2, AGPAT2, QSOX2, EGFL7, CAMSAP1, FCN2, COL5A1, ENTR1, FBXW5, FAM163B, GFI1B, VAV2, CACFD1, PTGDS, LHX3, RALGDS, LCN6, AJM1, STKLD1, ADAMTS13, MAMDC4, LCN1, TMEM250, MED22, REXO4, WDR5, LCNL1, LCN10, SLC2A6, INPP5E, GTF3C5
Column: NIHMS517488-supplement-5.xlsx-del_genes_annotated_BRCA_txt-9q34_3
Caption: to 95 in endometrial cancer; 42% were amplification peaks and 58% were deletion peaks; **Supplementary Table 3**

Genes (26): CD52, ZNF683, FCN3, TMEM222, NUDC, NR0B2, CEP85, DHDDS, CRYBG2, SYTL1, HMGN2, GPATCH3, TENT5B, SFN, MAP3K6, SH3BGRL3, SLC9A1, PIGV, LIN28A, TRNP1, WDTC1, RPS6KA1, KDF1, GPN2, UBXN11, ZDHHC18
Column: NIHMS517488-supplement-5.xlsx-del_genes_annotated_CRC_txt-1p36_11
Caption: to 95 in endometrial cancer; 42% were amplification peaks and 58% were deletion peaks; **Supplementary Table 3**

Genes (9): IRF2, PRIMPOL, CASP3, TRAPPC11, ENPP6, STOX2, CDKN2AIP, CENPU, RWDD4
Column: NIHMS517488-supplement-5.xlsx-del_genes_annotated_CRC_txt-4q35_1
Caption: to 95 in endometrial cancer; 42% were amplification peaks and 58% were deletion peaks; **Supplementary Table 3**

Genes (10): FBXO25, OR4F21, ZNF596, KBTBD11, CLN8, DLGAP2, TDRP, ERICH1, MYOM2, ARHGEF10
Column: NIHMS517488-supplement-5.xlsx-del_genes_annotated_CRC_txt-8p23_3; NIHMS517488-supplement-5.xlsx-del_genes_annotated_OV_txt-8p23_3; NIHMS517488-supplement-5.xlsx-del_genes_annotated_UCEC_txt-8p23_3
Caption: to 95 in endometrial cancer; 42% were amplification peaks and 58% were deletion peaks; **Supplementary Table 3**

Genes (30): TCF3, FAM174C, DAZAP1, GPX4, NDUFS7, MEX3D, ADAMTSL5, PCSK4, PLK5, CIRBP, ATP8B3, CBARP, ARHGAP45, ABCA7, SBNO2, MBD3, ABHD17A, REEP6, MIDN, ONECUT3, APC2, POLR2E, RPS15, REXO1, EFNA2, ATP5F1D, GAMT, UQCR11, KLF16, C19orf25
Column: NIHMS517488-supplement-5.xlsx-del_genes_annotated_CRC_txt-19p13_3
Caption: to 95 in endometrial cancer; 42% were amplification peaks and 58% were deletion peaks; **Supplementary Table 3**

Genes (386): NPHP4, LZIC, ESPN, STMN1, FAAP20, PITHD1, UBXN10, NADK, PLA2G2D, PADI2, TNFRSF4, TPRG1L, TMEM240, MFAP2, DISP3, EIF4G3, C1orf159, CD164L2, AUNIP, PNRC2, CPLANE2, CLCN6, GPR3, CPTP, PDIK1L, CATSPER4, LUZP1, CLSTN1, TARDBP, TTC34, CNKSR1, LIN28A, PRAMEF4, FCN3, UBE2J2, TAS1R2, RER1, NOC2L, NBPF1, DDI2, DHDDS, FBXO44, IFFO2, NIPAL3, IL22RA1, ZNF683, ANKRD65, KLHL17, FBXO42, SRM, SRARP, CD52, SLC35E2B, EXOSC10, RPL11, FBXO6, AKR7A3, ERRFI1, OTUD3, ARHGEF10L, SZRD1, PADI3, CDK11B, SCNN1D, CASP9, MTOR, TMEM200B, VPS13D, RBP7, KAZN, PERM1, HSPB7, TRIM63, PANK4, SYF2, PHACTR4, MUL1, ATP5IF1, TMEM50A, SLC45A1, MORN1, HTR1D, PRAMEF1, ZBTB48, DFFB, CEP85, LAPTM5, PRAMEF14, STPG1, TMEM222, EPHA2, VAMP3, TRNP1, CROCC, PLEKHM2, ARHGEF19, AADACL4, PLCH2, CFAP74, CORT, PLA2G2F, THAP3, SLC9A1, ACTL8, OR4F5, GPATCH3, RAP1GAP, THEMIS2, CCNL2, NUDC, TP73, DNAJC8, GPN2, USP48, ZDHHC18, MAN1C1, TNFRSF9, SLC25A34, CLCNKA, PRAMEF2, CNR2, STX12, PLA2G2E, TTLL10, SLC66A1, ALPL, H6PD, TMEM278, MED18, WASF2, HNRNPR, C1QB, UTS2, PRAMEF10, FAM76A, RERE, MIIP, TAF12, TRNAU1AP, WNT4, CDK11A, EPB41, SPATA21, DVL1, PRAMEF7, SSU72, CELA3A, AGMAT, PTAFR, SYTL1, AGTRAP, PRAMEF22, CELA2B, SRRM1, LRRC47, NR0B2, MAD2L2, GALE, CRYBG2, HMGCL, CALML6, SRSF10, AKR7A2, FHAD1, NOL9, VWA5B1, GNB1, CENPS-CORT, B3GALT6, RPS6KA1, ATAD3A, ENO1, FAM131C, SFN, SLC2A7, GABRD, LDLRAP1, RUNX3, KLHDC7A, SLC30A2, GPR157, GMEB1, TNFRSF25, KIF17, TMEM82, SH3BGRL3, ICMT, PRKCZ, AHDC1, WDTC1, RPL22, UBXN11, ACOT7, E2F2, C1QC, AADACL3, MEGF6, GRHL3, AKR7L, FGR, RCC2, RAB42, MICOS10, EMC1, PAFAH2, CDC42, KDF1, OPRD1, PLA2G2A, NPPB, PAQR7, CIROZ, FAM110D, MECR, PRAMEF9, FAM43B, PLOD1, PUSL1, PIGV, CTNNBIP1, PADI6, ATP13A2, MRTO4, ACAP3, CA6, SKI, UBIAD1, MYOM3, PPP1R8, SESN2, MRPL20, ARHGEF16, RCAN3, TNFRSF18, CLIC4, TNFRSF1B, MIB2, ALDH4A1, LRRC38, RPA2, LDLRAD2, KIAA2013, AJAP1, PLA2G5, NPPA, ATAD3C, MAP3K6, CCDC27, C1QTNF12, YTHDF2, ATAD3B, ISG15, TAS1R1, SPSB1, SMPDL3B, HNRNPCL1, TNFRSF8, PRAMEF19, PRAMEF11, CAMK2N1, TNFRSF14, IFI6, KCNAB2, ACTRT2, TMEM201, PAX7, CLCNKB, NCMAP, PEX14, OR4F29, CELA3B, PRAMEF17, FBXO2, CASZ1, PRAMEF12, XKR8, SAMD11, DRAXIN, VWA1, HES4, SELENON, ECE1, UQCRHL, C1orf174, SLC2A5, TAS1R3, ZNF436, TENT5B, GPR153, KLHL21, SPEN, SDHB, TMCO4, NBL1, INTS11, PLEKHN1, EFHD2, MTHFR, UBR4, PRAMEF5, CTRC, PRAMEF15, HSPG2, KIF1B, PADI4, RHCE, RHD, EYA3, ANGPTL7, SH2D5, ASAP3, PRXL2B, DNAJC11, PLA2G2C, ID3, CFAP107, NECAP2, ZNF593, HES2, SDF4, HP1BP3, ZBTB40, OR4F3, DFFA, CELA2A, DDOST, PDPN, AURKAIP1, MACO1, PLEKHG5, RCC1, C1QA, UBE4B, RSRP1, CDA, TMEM51, FBLIM1, PINK1, PRAMEF8, MXRA8, PTPRU, PRAMEF13, HES5, ELOA, EPHB2, TCEA3, WRAP73, AGRN, PIK3CD, MMP23B, EPHA8, IGSF21, PADI1, NMNAT1, PER3, MICOS10-NBL1, HMGN2, SRSF4, RNF186, FNDC10, PEX10, EXTL1, DNAJC16, ZBTB17, LYPLA2, PRAMEF6, SLC25A33, HTR6, MASP2, RNF223, RNF207, MATN1, CEP104, NBPF3, MMEL1, IFNLR1, DHRS3, PARK7, PGD, MTFR1L, HES3, TMEM52, FUCA1, CAPZB, MFN2, PRAMEF20
Column: NIHMS517488-supplement-5.xlsx-del_genes_annotated_CRC_txt-1p36_23
Caption: to 95 in endometrial cancer; 42% were amplification peaks and 58% were deletion peaks; **Supplementary Table 3**

Genes (8): EXPH5, RAB39A, ACAT1, DDX10, C11orf65, NPAT, CUL5, POGLUT3
Column: NIHMS517488-supplement-5.xlsx-del_genes_annotated_CRC_txt-11q22_3
Caption: to 95 in endometrial cancer; 42% were amplification peaks and 58% were deletion peaks; **Supplementary Table 3**

Genes (59): TRABD, GRAMD4, CIMAP1B, TUBGCP6, TRMU, PLXNB2, MOV10L1, LMF2, ARHGAP8, IL17REL, SIRAL2, CELSR1, SYCE3, TBC1D22A, SHANK3, PRR5, PKDREJ, PPP6R2, GTSE1, MAPK8IP2, PARVG, CRELD2, MAPK12, FBLN1, UPK3A, PPARA, ALG12, PANX2, PRR5-ARHGAP8, ATXN10, CERK, RIBC2, KIAA0930, RTL6, ADM2, NUP50, MLC1, MIOX, RABL2B, PIM3, ZBED4, TAFA5, DENND6B, SBF1, TYMP, NCAPH2, CPT1B, SCO2, SELENOO, MAPK11, CDPF1, SHISAL1, TTC38, ACR, WNT7B, KLHDC7B, ARSA, SMC1B, CHKB
Column: NIHMS517488-supplement-5.xlsx-del_genes_annotated_CRC_txt-22q13_31
Caption: to 95 in endometrial cancer; 42% were amplification peaks and 58% were deletion peaks; **Supplementary Table 3**

Genes (146): LRIF1, GPR88, INKA2, TSPAN2, WDR3, TBX15, TSHB, CTTNBP2NL, UBL4B, AGL, WARS2, AMY1A, CYB561D1, CDC14A, VCAM1, GSTM4, STRIP1, GSTM5, AMY1B, SLC25A24, SPAG17, FNDC7, RHOC, GSTM2, NBPF4, RAP1A, CELSR2, TRIM45, PALMD, SNX7, ST7L, SLC30A7, NBPF6, CD2, GPSM2, PSMA5, SLC71A1, SORT1, CHI3L2, AP4B1, HENMT1, AHCYL1, CASQ2, MOV10, TRMT13, PSRC1, GNAT2, PLPPR4, IGSF3, CLCC1, PROK1, CEPT1, CIMAP3, BCAS2, SYCP1, SASS6, TMEM167B, PTBP2, DCLRE1B, TTF2, PRPF38B, GDAP2, OLFML3, PTPN22, EPS8L3, SLC6A17, AMY1C, OVGP1, ATXN7L2, SLC16A1, LAMTOR5, GSTM1, PTGFRN, GNAI3, KCND3, TAFA3, BCL2L15, EXTL2, NGF, C1orf162, MAB21L3, HIPK1, GPR61, KCNC4, PLPPR5, TAF13, RNPC3, WDR77, AMY2B, FRRS1, SLC22A15, MAGI3, OLFM3, LRIG2, AKNAD1, VANGL1, ELAPOR1, ATP1A1, GSTM3, WDR47, VAV3, CSDE1, KCNA10, DPH5, AMIGO1, SIKE1, STXBP3, SLC16A4, ALX3, PHTF1, LRRC39, PPM1J, DDX20, SLC35A3, MAN1A2, NTNG1, CAPZA1, RBM15, CD101, KCNA2, AMPD1, AMY2A, RSBN1, CFAP276, WNT2B, TENT5C, RTCA, NHLH2, KCNA3, ATP5PB, MYBPHL, SYPL2, S1PR1, AMPD2, CD58, CSF1, CD53, DRAM2, DENND2C, DBT, EEIG2, DENND2D, SYT6, ADORA3, VTCN1, CHIA
Column: NIHMS517488-supplement-5.xlsx-del_genes_annotated_CRC_txt-1p13_2
Caption: to 95 in endometrial cancer; 42% were amplification peaks and 58% were deletion peaks; **Supplementary Table 3**

Genes (11): BHLHE40, SUMF1, CHL1, ARL8B, IL5RA, CNTN6, EDEM1, LRRN1, ITPR1, TRNT1, CRBN
Column: NIHMS517488-supplement-5.xlsx-del_genes_annotated_CRC_txt-3p26_1
Caption: to 95 in endometrial cancer; 42% were amplification peaks and 58% were deletion peaks; **Supplementary Table 3**

Genes (89): ADD1, CPZ, GRPEL1, HAUS3, ZNF595, SH3BP2, UVSSA, MRFAP1L1, CFAP184, HTT, DOK7, MSANTD1, KIAA0232, TMEM129, ZNF718, USP17L2, PDE6B, GPR78, STK32B, GAK, WFS1, SLC49A3, NICOL1, MSX1, ZNF141, JAKMIP1, SLC26A1, TMEM175, ADRA2C, PCGF3, DGKQ, MAEA, POLN, CRMP1, TBC1D14, SORCS2, TMEM128, AFAP1, SH3TC1, ACOX3, PPP2R2C, SPON2, ASPNAT, MAN2B2, ZNF721, CYTL1, ABLIM2, TADA2B, NOP14, IDUA, DEFB131A, ZNF732, HGFAC, MRFAP1, LRPAP1, MYL5, TRMT44, USP17L5, FGFRL1, BLOC1S4, ATP5ME, STX18, CTBP1, LETM1, NSG1, TACC3, TNIP2, MXD4, OTOP1, RNF212, HMX1, FAM193A, NELFA, ZBTB49, HTRA3, SLC75A1, EVC, PIGG, SLBP, GRK4, PSAPL1, RNF4, S100P, ZFYVE28, CPLX1, LYAR, EVC2, FAM53A, RGS12
Column: NIHMS517488-supplement-5.xlsx-del_genes_annotated_CRC_txt-4p16_1
Caption: to 95 in endometrial cancer; 42% were amplification peaks and 58% were deletion peaks; **Supplementary Table 3**

Genes (53): TMEM253, POTEG, OR4N2, OR4K1, METTL17, ARHGEF40, ANG, OR11H6, SLC39A2, EDDM3A, PIP4P1, OR11H12, OR5AU1, HNRNPC, RNASE4, PARP2, RNASE2, OR11G2, OR4L1, CCNB1IP1, PNP, OR4K5, RNASE10, OR4K13, OR4Q3, OSGEP, OR4K14, ZNF219, OR4K17, RNASE3, POTEM, RNASE1, APEX1, KLHL33, EDDM3B, RNASE9, OR4K2, NDRG2, RNASE12, RNASE8, TTC5, RNASE7, RNASE6, RNASE13, TPPP2, RNASE11, OR6S1, OR4K15, OR11H4, TEP1, OR4N5, OR11H2, OR4M1
Column: NIHMS517488-supplement-5.xlsx-del_genes_annotated_CRC_txt-14q11_2
Caption: to 95 in endometrial cancer; 42% were amplification peaks and 58% were deletion peaks; **Supplementary Table 3**

Genes (48): FAM234B, ATF7IP, TAS2R43, PDE6H, GPR19, DUSP16, H2AJ, GPRC5A, GPRC5D, TAS2R14, TAS2R31, MANSC1, ETV6, SMCO3, C12orf60, EMP1, MGP, GSG1, PRB3, PRB4, TAS2R13, ERP27, TAS2R30, TAS2R19, CREBL2, HEBP1, TAS2R50, RERG, TAS2R20, PRH2, BCL2L14, TAS2R42, PLBD1, ARHGDIB, TAS2R46, ART4, BORCS5, GRIN2B, H4C16, PRH1, DDX47, PRR4, APOLD1, PRB2, LRP6, GUCY2C, PRB1, WBP11
Column: NIHMS517488-supplement-5.xlsx-del_genes_annotated_CRC_txt-12p13_1
Caption: to 95 in endometrial cancer; 42% were amplification peaks and 58% were deletion peaks; **Supplementary Table 3**

Genes (104): SERP2, ATP7B, NAA16, ARL11, CCNA1, DLEU7, ITM2B, SERTM1, COG6, CDADC1, EXOSC8, RFXAP, WDFY2, KCTD4, ESD, CKAP2, FAM216B, UTP14C, MED4, EPSTI1, SUGT1, CSNK1A1L, MLNR, SMAD9, TPT1, PRR20C, NUDT15, TNFSF11, CCDC169, SUCLA2, TRIM13, POSTN, ZC3H13, UFM1, CYSLTR2, LPAR6, SLC25A15, VWA8, DNAJC15, CBY2, PRR20B, HNRNPA1L2, TSC22D1, SLC25A30, LRCH1, SERPINE3, RUBCNL, PRR20E, RGCC, DGKH, CPB2, CCDC70, GTF2F2, GPALPP1, TMEM272, LHFPL6, KBTBD7, CNMD, THSD1, COG3, AKAP11, MTRF1, LACC1, ERICH6B, TTL, NEK3, RCBTB1, DHRS12, RCBTB2, NHLRC3, KPNA3, INTS6, WBP4, OLFM4, ELF1, ENOX1, NUFIP1, TRPC4, HTR2A, VPS36, RNASEH2B, ALG11, SPRYD7, SPART, STOML3, PROSER1, PCDH8, NEK5, KCNRG, FNDC3A, FREM2, CAB39L, PRR20D, MRPS31, CCDC169-SOHLH2, FOXO1, SIAH3, CCDC122, FAM124A, ALG5, SUPT20H, SOHLH2, EBPL, KBTBD6
Column: NIHMS517488-supplement-5.xlsx-del_genes_annotated_CRC_txt-13q14_13
Caption: to 95 in endometrial cancer; 42% were amplification peaks and 58% were deletion peaks; **Supplementary Table 3**

Paper: PMC3966983 (part 6 of 12)
